Paper: PMC5094737
Source: Rummagene, which extracts columns of genes from supplementary tables. Genes are given as human symbols even where the study used another organism, and not in the table's order.

Column: pone.0166021.s016.xls-Ranks-Note_Matrix_of_normalized_expression_of_ribosomal_proteins_ordered_in_ranks_in_different_tissues; pone.0166021.s016.xls-Classes-Note_Matrix_of_ribosomal_proteins_allotted_to_different_4_different_classes_based_on_their_rank_order_in_different_tissues
Caption: were excluded from the data. Seventy-nine ribosomal proteins in 54 tissues passed this filter (**S9 Table**)  Expression ranks and classes of 79 ribosomal proteins in 54 human tissues downloaded from GTEx portal.(XLS)  Click here for additional data file
Genes (79): RPL10 RPL10A RPL11 RPL12 RPL13 RPL13A RPL14 RPL15 RPL17 RPL18 RPL18A RPL19 RPL21 RPL22 RPL22L1 RPL23 RPL23A RPL24 RPL26 RPL26L1 RPL27 RPL27A RPL28 RPL29 RPL3 RPL30 RPL31 RPL32 RPL34 RPL35 RPL35A RPL36 RPL36AL RPL37 RPL37A RPL38 RPL39 RPL39L RPL4 RPL41 RPL5 RPL6 RPL7 RPL7A RPL7L1 RPL8 RPLP0 RPLP1 RPLP2 RPS10 RPS11 RPS12 RPS13 RPS14 RPS15 RPS15A RPS16 RPS17 RPS18 RPS19 RPS2 RPS20 RPS21 RPS23 RPS24 RPS25 RPS26 RPS27 RPS27A RPS27L RPS29 RPS3 RPS3A RPS5 RPS6 RPS7 RPS8 RPS9 RPSA

Column: pone.0166021.s014.xls-ranks-Note_Matrix_of_normalized_expression_of_ribosomal_proteins_ordered_in_ranks_in_different_cell_types_and_tissues; pone.0166021.s014.xls-Sheet1-Note_Matrix_of_ribosomal_proteins_allotted_to_different_4_different_classes_based_on_their_rank_order_in_different_cell_types_and_tissues
Caption: then that gene was excluded altogether. Sixty-six ribosomal proteins in 110 tissues in humans (**S7 Table**)  Expression ranks and classes of 66 ribosomal proteins in 110 human cell types and tissues downloaded from ENCODE(XLS)  Click here for additional data file
Genes (61): RPL10A RPL11 RPL12 RPL14 RPL15 RPL18 RPL19 RPL22 RPL22L1 RPL24 RPL26 RPL26L1 RPL27 RPL29 RPL30 RPL31 RPL32 RPL34 RPL35 RPL35A RPL36 RPL36A RPL36AL RPL37 RPL37A RPL38 RPL39 RPL39L RPL41 RPL6 RPL7 RPL7L1 RPL8 RPL9 RPLP0 RPLP1 RPS10 RPS12 RPS14 RPS15 RPS15A RPS16 RPS17 RPS18 RPS19 RPS19BP1 RPS21 RPS23 RPS24 RPS25 RPS27 RPS27A RPS27L RPS28 RPS3 RPS4X RPS5 RPS6 RPS7 RPS9 RPSA2
